Paper: PMC4967469
Source: Rummagene, which extracts columns of genes from supplementary tables. Genes are given as human symbols even where the study used another organism, and not in the table's order.

Column: mmc4.xlsx-TableS3A-PathAlt-Unnamed_2
Caption: the same cancer type (median R = 0.75 across all 13 pathways) (Figure 3A; **Table S3**)  Table S3. Comparison of Cell Lines and Primary Tumors at the Level of Pathway Alterations and Oncogenic Signatures, Related to Figure 3(A) Summary of 13 different pathway alterations across cancer types and comparison between cell lines and tumors. Includes hyperlinks to scatter plots and statistical scores.(B) Binary matrix summarizing the status of the Cancer Functional Events (CFEs) across cell lines and tumors. Only fully characterised tumor samples have been included and only CFEs occurring in at least one sample, and samples with at least one occurring CFE have been included.(C) Cell lines and Tumors binary matrix modeled as bipartite network (edge list, .sif format).(D) Identified classes of CFEs and cell-line/tumor samples.(E) CFE type enrichments of the identified classes and sample type compositions.(F) Individual CFE enrichments of the identified classes.(G) Cancer type classification across the identified classes and classification concordance analysis.(H) Copy number amplifications/deletions enrichments of the identified classes
Genes (97): CDKN1A, AKT1, HNF1A, CHEK2, SIN3A, BRAF, KIT, HRAS, MAP3K11, CDKN2C, MAP3K1, EIF4A2, NRAS, FOXA2, CTCF, ACVR2A, MAP2K1, ARID1A, GATA3, MDM2, NSD1, CCNE1, TBL1XR1, EP300, CDK12, RUNX1, PHF6, TBX3, PTEN, MDM4, RHEB, ACVR1B, CASP8, KMT2C, CEBPA, TSC1, CDK4, FGFR2, SETD2, ATR, TP53, SMAD4, EGFR, ERBIN, SMAD2, ERBB2, SOX9, MECOM, ERCC2, PIK3R1, FGFR1, ASXL1, TERT, FAS, RAD21, JAK1, KDM5C, AMER1, CCND1, CDKN1B, RB1, KRAS, ARID5B, WT1, CBFB, BRCA1, KDM6A, NF1, PIK3CA, CTNNB1, BRCA2, TP53BP1, ERBB3, TAF1, MYC, FGFR3, ATM, ELF3, KDR, STK11, VHL, FOXA1, MYCN, EZH2, PDGFRA, FBXW7, CDKN2A, TGFBR2, MAP3K4, AXIN2, APAF1, MLH1, MTOR, PBRM1, MAP2K4, APC, ATRX
